Paper: PMC9492842
Gene lists read by software from the paper's tables and supplementary files (Rummagene). Names were converted to human gene symbols, whatever the organism studied; row order is not kept.

Column: fonc-12-956552.nxml--SSc_n_80_vs_control_n_208
Caption: did not reach statistical difference after adjustment for age (all P > 0.05) ( **Table 5**)  The associations of SNPs in the coding exon of androgen-metabolizing genes with testosterone concentration in patients with SSc-ILDHSD3B1HSD17B2HSD17B3HSD17B4HSD17B7CYP1A1CYP19A1COMT
Genes (17): FBL, KRT86, CELA3A, LGI2, HAUS7, CEACAM4, PDCD2L, FOCAD, ANGPTL2, ADSS1, ITGA9, POGLUT2, FATE1, FSCN3, YY1, RPH3A, SUSD4

Column: fonc-12-956552.nxml--Unnamed_3
Genes (16): ADSS1, LGSN, PRDM7, CCDC63, RIMBP3, SCN5A, CLEC10A, VSIG4, SERPINA4, CELA3A, KRT86, RPH3A, ANGPTL2, CYP2D7, FBL, AKT1

Column: fonc-12-956552.nxml--Unnamed_6
Genes (16): PSPH, RGPD4, ACD, LGALS13, PRDM14, SUSD4, CTSF, RGS6, CEACAM4, FOXS1, BMX, SLC49A3, KMT5C, POM121C, WDR89, KREMEN2

Column: fonc-12-956552.nxml--Gene
Genes (8): HSD17B2, CYP1A1, HSD17B3, HSD17B4, CYP19A1, COMT, HSD3B1, HSD17B7
